Paper: PMC12619835 (part 2 of 10)
Source: Rummagene, which extracts columns of genes from supplementary tables. Genes are given as human symbols even where the study used another organism, and not in the table's order.

Column: 41467_2025_66007_MOESM8_ESM.xlsx-Classical_KLF5_peaks-Nearest_Ensembl_1; 41467_2025_66007_MOESM8_ESM.xlsx-RUVBL1_peaks_AsPC1_BxPC3_common-Nearest_Ensembl
Genes (2392): RAD50 MCCC1 KHSRP GINS2 HSPA4 EMC4 DTWD2 DDX6 GINS3 FIS1 ZNF688 PER1 ZSCAN31 RPS8 BCKDHB NCAPD2 SREK1IP1 TYW1B MTOR PTBP1 GLCE ZNF823 NCDN ZHX1 ADNP EMC6 ARRDC3 SFXN4 CCNE1 NVL EDF1 RBM5 SLC25A36 HMGN5 PHF6 DDIT4 HMBS CKS2 MIIP ZP3 GPC2 C21orf58 OSGEP CCT6B TRH TMEM8B MRGBP TASP1 AMMECR1L ZNF691 PIGO CYLD RPUSD4 KDM3A ZBTB32 AP4M1 POLR3GL CDC23 PET100 PLA2G15 SP4 EVI5L NGDN PXMP4 CIC UTP11 SLC25A17 COA7 TINF2 GLO1 UACA PUS10 MTFR1 DNAJB12 DEGS2 SREK1 CERT1 SAMTOR ABCB8 BCL7A SPATA24 TTLL6 LYRM7 PTRH1 ID2 MBIP PNKP DZANK1 GARNL3 RPGRIP1 CDK19 PLPP1 MKLN1 DNAAF10 PSMC3IP NANOS2 UCP2 HMGCR WDCP KIF1B CLIC4 NADK2 C5orf22 SAMHD1 RNF213 TBP HSD17B7 RBM48 CDC6 NAGLU USP1 DHCR24 CACNA1G IFT56 MFSD8 ZNF250 RHNO1 MAP3K9 CCNYL1 PRPF38A RDH11 LCN15 TIGD6 PRKAR1A MRPL32 GPX4 FAABTP AKAP11 NUDT16 DCAF6 HIGD1A MAGT1 IDH3A H2AC15 SRRM3 GRAMD2B MAP2K3 NUAK2 ERAL1 PAGR1 SPAG4 BRMS1L PDIK1L SPHK2 STARD7 RPS6KA5 CLPTM1 RNF19A FRYL GUK1 HDLBP POP1 ETV1 WASHC5 CLCC1 NEMP1 RECQL ALKBH8 CSTF1 RAD9A MAP3K3 IP6K1 KLHL25 ZNF556 CTF1 WIPI1 PPM1B FNBP4 NAT1 STAT1 DCAKD HDGFL2 HSDL2 LEMD3 RRM1 USP42 EEF1A1 HDDC3 RPL13 TIGAR MTMR14 SPTLC2 PCGF1 MAEA DNAH6 CEP152 OS9 ELOVL3 LAMTOR1 CAVIN1 KIF22 AZIN2 SNRNP70 ARHGAP4 ATG2A CDCA8 ATXN2L MRPL50 HDAC1 KPNA4 FAM110A LAS1L TEPSIN PSAT1 APBB3 KAT7 AGBL3 ELK1 FOXJ1 ESPL1 METTL2B KIFBP H2BC3 CKAP2 OGG1 TMEM205 MRPL18 TSPAN15 KCTD7 NUDC TENT5A UNC5A SORT1 MIX23 SCFD2 ETFA GPALPP1 SELENOK HMMR FKBP14 RPA2 MKNK2 RFX5 IER5 UNKL E2F8 DCPS CMC2 DLD SLC30A2 USP49 DHTKD1 ALDOA KDM6B PMEPA1 SNRNP48 H2BC11 TPST1 IDH3G ZBTB3 MRPL11 BCKDHA DDRGK1 CALM2 HMG20A CTNNBIP1 PRDM1 STIP1 CNBP TXNDC15 RSL1D1 MEOX1 ZNF608 RRN3 LUC7L CTPS1 FOXJ2 PTTG1 TP53BP1 MEGF9 RAB5IF COQ5 AEN BDP1 COX5A BRIP1 LSM14B GNPDA1 ZNF92 HSPA5 TSPYL2 ARFGEF2 YEATS4 TTLL13 PMF1 MRPS17 ATG9A ZNF17 TUT1 AKAP8 PRR13 PRMT5 ANAPC15 ACTR1B CYP2U1 PIK3C3 POMT2 ENOX2 BORCS6 TDRD3 PLCXD2 EXOSC2 MGA CENPE EXOC4 UPRT WDR89 GOLPH3 TMEM94 IFT52 NAB1 RPL37 KLF9 RBX1 ADAM10 MATR3 ECT2 FYN SLC39A1 MARCHF2 KANK2 RERE PSMA4 PEX2 MRPL41 BTN2A1 SARS2 PSD4 QNG1 TKFC MRPS27 ATF7 ZNF776 ATP6V0E1 MRPL27 OTULINL ZNF749 SEMA4F CCNT1 CPD RHOF DUSP7 PGBD4 CNOT4 MIS12 DCAF11 COPS5 SF3B3 STMN4 GJB1 NICN1 UBB ARL17A ZNF425 APMAP PPP2R5E ASPM SHCBP1 WDTC1 VCP PPIL4 LMAN2L TMEM53 RAB40C NUCKS1 ZNF862 AP3S2 UQCRC2 DUSP6 NAPEPLD HNRNPA1 PMS2 TMBIM6 ETV5 NFIA EIF2B2 ZFP3 E2F3 GINS1 ETAA1 SP1 TRMT112 KAT6B TRIQK DOCK4 TMEM183A CHCHD3 MRPL4 GNGT2 DGUOK CEP44 SLC39A3 KATNIP PRPF38B STK10 BOLA2B SRP14 ZNF107 TMEM179B STK11 TARDBP SH3PXD2B MORN1 PICK1 PTPN1 KDM4B TEX10 KATNB1 SRP19 HSF2 SUCO QTRT2 SNW1 DOLPP1 NAPSA CEP85 BSDC1 CDC42EP4 ARHGAP21 ATP5F1B ZNF416 ARMC1 IGFLR1 ZNF564 VPS11 OPA3 RBM47 TM7SF2 TERF2IP RUVBL2 XRRA1 MROH1 ANKRD54 OASL PKM SLC11A2 GNAZ LZTS3 GNA12 CTTNBP2NL RNF44 ELP4 PIM3 ACSL3 PET117 CANX STK40 HNRNPL NAPA PCF11 UNG FANCA SLF2 STYX ANP32A CBX8 SF1 ARL6IP6 CBX5 SACK1A ESCO2 ZNF555 RBM42 SLC2A1 CBFA2T2 LARP7 ZNF343 PDRG1 CTNND1 ALG11 ZSCAN21 SNRPD3 ZNF670 C9orf78 SDHC PBDC1 AP2A1 DUSP19 SOX4 JUP FAM117A FBXO5 TPX2 CHCHD1 RASA1 SACK1D PCYOX1L THAP6 SLC4A7 TMEM218 HIP1 DDX23 DYNLRB1 SFXN5 TPP2 ZNF230 MAPRE1 MRPL3 RHOB SCYL3 NDE1 ATP5MC1 ADISSP RNF121 GOT1 PPFIBP1 HSPA9 PRRC1 EIPR1 LTN1 TPRKB CDC25A CHD7 MPND MRPS6 ESRRB MMS19 EEF2K UBAP1 UFC1 TM9SF4 ANKHD1-EIF4EBP3 ATXN3 MMACHC DIAPH3 ACAT1 H2AX RLN1 NUDCD1 COMMD10 MSANTD4 ERVK3-1 CCNB1 RPL18A HNRNPLL PANK3 PTMA PRC1 DDI2 RNF13 ATG4C SERTAD3 PRKDC RSRC2 POLR1D TLE6 C11orf98 UBE2T ELMOD3 CRYBB2 KPNB1 SLC52A3 SLC22A4 SFN GART YWHAQ RTRAF ZNF629 TM2D1 CEP192 EMP3 CEP68 YIF1A GSTO2 H2BC17 DNA2 ADD1 BET1 CNEP1R1 HAPSTR1 DNAJC4 POLR3F MNS1 METTL3 FUBP1 ACTL6A CCNJ CDK2AP2 TXNDC16 VKORC1 TCEA1 MLX CFAP20 ATP8B3 THUMPD3 NELFCD SAXO6 SOS1 RNF4 EFCAB11 HMG20B CEP164 UBXN6 TMPO HNRNPA0 GADD45A DIDO1 SESN3 LOC114841035 LZTFL1 CENPM NCOR2 ZNF263 AFF4 REEP6 CHST5 CNTRL CENPX YJU2 DRC12 RAB1A CENPU HIBADH PLEKHA6 EFNB2 KATNAL2 UBE2F HACL2 MRPL16 PIP5K1A UBALD1 MFN2 ENSA MMAB TRMT1 MUTYH FBXO4 MSMO1 CETN3 P4HB DHX29 APLP2 CDK5RAP3 G3BP2 PRR12 MSRB1 TGOLN2 CTR9 PLA2G6 ZDHHC12 MYH10 DDX50 HPN RAE1 PLPBP POLR2K TPRA1 PRR14 MAPK9 CDC42EP3 PPP2R5D RPE DYNC1H1 COPS4 TP53INP2 FBXW11 TMEM216 IP6K2 SPNS1 TANGO2 FANCG DTL SHB LBR HSPH1 HNF4G CENPP PIH1D2 CCDC51 FAAP24 LMLN DAGLB DCXR ARAF INTS6L UBE2V1 ZNF207 KCNAB2 ULK1 HSPA14 SHMT1 SLC68A1 RABL3 TNPO2 SLC19A2 DCTN5 APC CAND1 CACNB3 ZNF75D PLK4 CHAF1A PEBP1 RNF6 SLC25A19 BCDIN3D L3MBTL2 ZNF441 MISP QARS1 MLKL CHAC1 ATP5IF1 NDUFB2 L2HGDH PREX1 ANKRD39 DRC9 PSMD5 MTA2 WBP1 SPAG7 YWHAB MAPK7 RLIM THAP8 PJA2 CCNB1IP1 MPHOSPH9 EHBP1 RRBP1 ASL RNPS1 CIART IFRD1 CABLES2 LSM1 RIDA MACO1 XPO1 SC5D ZNF526 MIER1 ZNF322 RBM27 NDUFS8 NAT16 IFT27 ATG10 NXT1 ZBTB20 STX6 RLN2 CGGBP1 DNAJC13 DHX15 MEAK7 ZNF268 PCCB TCF12 GPR19 NUMB RNF26 CIP2A PAK4 NUCB2 VPS37C TPGS1 TMEM161A ATP5PD TMEM230 PROSER3 ARFGAP2 ANP32E MRPL36 RHBDD1 DNAJC24 YPEL5 FXYD4 PSMD4 H3C15 EEF2 ACAP2 RP2 NAV2 TEF UMAD1 BTN2A2 SF3B2 ING3 SLC2A8 ZNF367 DIMT1 ZFAND3 ABTB2 ZNF431 AKTIP DCTN3 SPC25 ZNRF2 ZBTB26 EFCAB12 RCL1 ITFG2 GTF3C5 EIF4A1 CHCHD2 FUZ LMBR1L MAT2B C5orf34 ULK4 TESK1 TNFAIP8 ESR2 WNT11 RRAGC ZRANB3 H2AC21 PDK2 RAD51B SLC25A35 RBM4B CLPB ARMC8 LAPTM4A JPT1 SEC22A BORCS8 MTURN ZNF678 PIN1 RAB3A RALY ARL16 TCF3 DEPDC1B ATAD3A ANKS3 PHF5A FHIT ZNF552 HAT1 DHCR7 MYBL2 PRDX3 EIF3D BAHCC1 CSE1L NDUFB9 ELP6 RAD1 WTAP ZNF785 VPS8 HNRNPC TFDP2 ARL2 GBF1 FLAD1 RFWD3 FASTKD3 EIF2AK1 ARL6IP1 KLRG1 RSBN1L NPAT GOLIM4 NUP43 NDUFS6 SWSAP1 MAD2L1BP RUSC1 CCT8 RPL41 TARS1 ORC2 MAML1 WBP1L GCA KLHDC10 PPM1K CCT5 ZNF574 ZKSCAN5 UMPS HIVEP3 KIF20B SLC38A10 ZNF714 TRMT10A KAT5 KIF14 DNAJC8 NAXD BANP HSCB TOB1 RHEB PMS1 U2SURP KIF11 ZNF768 RAB5B ARRB2 NOP56 MCM3 ARRDC2 PDCD4 MCM10 DMAC2 SLC37A4 HYCC2 INTU PYCR3 MOSPD3 BUB3 KMT5A TMEM192 KIF23 KCNK1 ZFYVE26 HAGH DLGAP5 PAAF1 SCD HMGCS1 FBH1 RPL7 EPHB4 WWOX CENPI VASP PDP2 PGP ZNF324B UBE2S TFB1M PDE7A WDR4 ZNF273 PWWP2A YARS2 SFXN3 WNT8B GLOD5 GABPB2 RAMAC ZNF133 ZNF200 MED24 POLR1B EXOSC8 PDP1 CDK5RAP1 NANOS1 PANK2 PRKACA MRPS28 METTL6 PGAP2 SRPRA ZNF277 AP3M2 NDUFS4 NFKB2 GGCT WDR59 DSN1 PDX1 ZMAT2 ZDHHC11B NAA40 FBXL19 FER KBTBD3 GRID1 VIPR1 RPL5 BCL2L1 TCAF1 ALG3 TRAPPC6A PER2 VASH2 PSPH AK1 C7orf57 PPIA ANKMY2 PUS3 ZNF57 CAB39L ANKRD11 CCNG1 DNAI3 DAZAP2 SLFN13 CENPL ECSIT ENKUR COMMD9 IDI1 COG7 SLFN5 TMC7 WDPCP SETX RPUSD2 MORF4L2 RPS15A FZD5 TIPIN MARK3 ALDH16A1 PIK3IP1 NAA60 DUSP23 GTF2A1 CLK1 SFSWAP ARAP1 EPG5 MPHOSPH8 TPRN AP5Z1 HPD COPE ZNF747 SLC35D4 DDX54 GRK6 STRIP2 OSTC RILPL2 NAGPA MIS18BP1 ZKSCAN2 PRIM1 ZC3H7A THAP1 OXSR1 ZBTB5 SCAI NFKBIB PITRM1 RHPN1 KIAA1191 NABP2 PCIF1 AARS1 KIF4A UIMC1 GPHRB CREBRF TRIP11 AK2 OSBPL3 DDX11 EEF2KMT TAF1 METTL27 DHX35 TLE3 UCK2 ZNF267 ZNF563 FAM117B DDX41 CENPK UPF3B MUS81 INTS4 RFX2 ITPR2 GTPBP3 RAB5C TBCB EPOR PNPLA8 PEX16 IFT57 H4C1 XRCC1 NTAQ1 ATAD2 RCCD1 MATCAP1 SUFU ZNF174 TTLL11 SNX12 KMT5C HEXIM2 CNOT3 PPP1R8 EFCAB6 PKN2 THADA PARPBP RBBP4 AAR2 MED29 PIF1 LDLRAD4 CACTIN UBR5 PIGBOS1 GMNN TTC23 CDCA3 BABAM1 RPN2 HSD17B12 ZFP90 RBM14-RBM4 MED18 CCDC28A RAET1G SSX2IP CDC27 ENTPD7 BUB1 TMEM168 COG4 MAMSTR BTG2 ZSCAN2 BSCL2 PPM1A SLC25A23 GM2A IGF2BP3 BCAS3 PRMT1 SULF2 FANCF SLC35E2B TXNIP DYRK1B MTHFD2 MSTO1 NUP155 PPP6R3 SYNGR4 DCTPP1 NDUFAF2 EID1 BRWD1 RALGAPA2 PIN4 PIP4P1 AIRIM TBC1D22B SHC3 DPF2 SEPTIN7 ZFTRAF1 C9orf85 ZNF225 NSUN4 DPF1 ATF4 MANF MEF2D ISCA2 RAB35 DCTN4 PSMB3 COPS3 NUP88 ACTR2 TMEM235 CHD8 RAP2A ALDH4A1 TAF8 QRSL1 RBM4 SMIM7 CREB3L3 SERPINH1 RMND5A TMEM109 RIMOC1 PRPF40A GIPC1 ABAT COQ6 SFT2D3 TSPAN31 AMD1 THAP2 SMARCAL1 ENPP7 VPS26C GALNT18 POLR3A MAF1 CYBRD1 GTF2B ADAMTSL5 GLS2 KMT2A KBTBD4 ZNF689 ZBTB35 NDUFB11 LRIF1 KPNA6 CENPA RBMX DMAP1 NUDT13 PISD HSPA2 ATXN7L3 HJURP ACYP1 FUCA1 FRMD8 SIGMAR1 SIVA1 TDG STT3B UVSSA HYCC1 PNRC2 EEF1E1 MED13 SEL1L LMCD1 VRK3 OR1D5 KLHL24 NUDT19 IFT140 ZMYND12 DDOST COPS7A USP16 SLC25A44 SLC33A1 SUN1 STX16 CDC14B TRAFD1 FNIP1 KPNA3 CENPF FAM204A ABHD8 INKA2 GATAD2A ERCC2 COX6B1 F11R SLC38A7 GCDH CYTH1 CLTA CD82 HINT2 MYO1E ALG12 CCT3 ZNF672 TMEM231 LETM2 CFAP184 PSME3IP1 LARS1 KLF6 ZNF827 SRL RABEP2 EBAG9 C3orf18 ABHD2 MYNN UGP2 SLC25A48 FBRS KIF16B KCNG1 OARD1 ZMYND8 MCAM BRD8 POGLUT2 ITSN1 BBS10 NUDCD3 DPF3 CCT2 IL21R GTF2IRD2B PTPRA ATP6V1E1 CBLB RAB40B VPS29 NRXN2 HNRNPR FMC1 ZBTB7B DLG3 SLC26A2 NFIC CRELD1 FAM91A1 CDKN2D FLYWCH2 TICRR SHKBP1 VIRMA DTYMK RNF181 CDC25C ZSWIM3 PRR15 IDH3B BRMS1 H2AC12 RAB8A EARS2 C2orf76 H2AC7 NUP188 GRN H2AC13 SNRNP35 ATPAF2 KLF5 RBM8A HES1 DCP2 TOP2A CCND1 FDFT1 STXBP5 CRY1 ZNF718 ANO10 PPP2R5C OSCP1 NXPE3 ERAP1 SURF6 ZNF675 EIF1AD MED19 ZNF500 ETV4 ATP9A TCP11L1 GTF2IRD2 RRP9 GTPBP1 RWDD1 CIT NCAPD3 NR3C1 TTK SLC25A42 HELQ MRPL30 NSMCE1 RPS24 SIPA1L3 STOML2 H2AC16 C2CD3 NR1H3 PGD PRCP CNOT1 PPP2R5B CDH1 SLC26A6 LAMTOR4 RPUSD3 H2AC25 VMA22 TIMMDC1 COX6A1 PIP5KL1 EEA1 ORC3 MAN2B1 DNM1L STAT2 RTN4 ZSCAN20 TROAP CRCP ZNF44 MIEF2 RBM12 PPOX SRSF6 FLNA HAUS2 GDI2 ACSM3 ZNF614 NDUFV3 PROSER1 LANCL1 CENPC MYH14 ZSWIM9 TMEM243 MED21 RAD52 CLIP2 TRIM68 EXOSC1 CD46 SRSF3 ANKRD33B NOL6 SLC30A6 DNAJC14 NUMA1 PPP1R3F ZNF335 AZIN1 TAGAP COX7C ZNF414 PRKCSH GSS ZCCHC8 UQCC1 PLCG1 TENT5B TK1 IVD CFAP119 METTL13 CYRIB MRPL48 EZH2 COX8A CREB3L2 RBM19 WDR55 ACAT2 NDUFA2 MLF1 LACTB2 CORO7 AKNA BPGM TMEM160 NUP62CL RRM2 SNRPG ATF2 PPP2R2D RUMY3 CHKA TSC1 MCM5 ZNF680 TMSB10 FSCN1 TBC1D31 ZNF436 ZNF253 TUSC2 ZBED5 PC SBNO2 ELOC H2AJ POLR2M ATP5MF SAMD10 SLC35A1 MRPL37 TMEM170A MSH2 CFAP157 TMEM126B CCNG2 NFYC MAP6 JPT2 ZDHHC24 KIF18B MRPS24 ADK ING1 ERV3-1 CEP250 ESD TARS2 TMED1 POLD2 DBT H2AZ2 BBS12 DCAF15 AKR1A1 RSPH1 SNAP23 CETN2 LUC7L2 PRDM10 GAN PCNA RPS6KA2 MROH5 MSX2 PACSIN2 SGK3 SFPQ ABL1 ARHGAP35 ROGDI CNNM3 ZC3HC1 KDM4A TMEM67 YTHDF3 ZMYM2 DHX30 ZC3H6 NASP ZNF234 PIGT TEDC2 ARHGAP26 CCNF MID1IP1 BAIAP3 ACBD4 EEF1G DCUN1D4 ZNF48 CHMP4A FKBP3 SCARB1 PEX19 MYL11 ZNF181 NOP16 TIMM50 RPS11 NEK2 ZNF141 DUX4 HMGN3 ETF1 TMEM126A CDCA2 TIMM17A TMEM45A RALB C1QTNF6 CBR1 ERI3 TSLIG1 FEZ1 SDF2L1 MTFR2 ZFAND4 ENDOG MTO1 PSMA5 SPATA2L SPTY2D1 FBXL13 TRAF2 TRMT1L FAR1 SLX4IP PPP2R3C OSBPL9 KAZN PEX7 PNN SLC51B MYC EIF4E TIGD3 CNOT6 PSMC3 CLCN6 HERPUD1 WDR19 MED7 SPINK4 KIF18A PGM3 RPL7L1 C14orf93 EMD ADRB2 NCOA2 TUBB4B FAM185A SENP2 FAM221A CEP41 MKI67 RNF169 CABYR ANKIB1 BBX HIRIP3 DERL3 TTC9B STX5 ZCCHC17 PLK1 EPB41 ARHGAP19 PTK2B UROS DEXI ST7 TIMM44 TRIM55 AIP TMEM9 PSMA3 CPEB4 PDIA3 HK2 OR4D9 OAT FTH1 LMAN2 CKS1B ATRX ZNF713 KLF10 RAB11B BBS1 PRADC1 TRIM45 PRPSAP2 TRAF3IP2 CATSPERD TYSND1 RUVBL1 MAVS KCTD20 CAMTA1 STPG1 CLN3 MTX1 GAS2L3 ATP6V1G1 C5orf15 ZNF627 WDR6 C2orf42 METTL1 EEFSEC WFS1 SPRYD3 VAMP1 ALKBH5 CA4 RNF20 KRABD5 PSMD14 SLBP LCN12 ENAH CPNE8 DEPTOR UTP14A FDXR LYST KANSL2 UBALD2 SDHAF2 PTPN4 ZNF440 WDR45 SRSF8 PLA2G1B RBM39 SEC31A RUMY1 GCSH CCDC186 GINS4 SWT1 KYAT3 C10orf143 AMER1 OXLD1 NUDT22 YIPF6 LSM4 UBA52 PEF1 HNRNPAB DDA1 POLD4 LONRF3 CRADD CBFB TMEM138 TYW5 NKX1-1 TXNL4B GOPC ISOC2 TOMM40 USF3 FAF1 IFT81 MCM6 FAM76A MXD4 ALKBH7 U2AF2 UBE2I LTAP1 SP3 UBAP2 AURKB WDR25 RPL36AL MTR MAP4 CDK1 GOLGA6L10 OR10AD1 DDB2 H3C11 RSU1 TLE2 PANK1 TULP3 ADAT2 NDUFAF1 AKR1C2 UBXN11 PSMB10 ZRANB1 CRYZL1 MTMR12 C22orf39 PPP2R1A TOB2 FKTN TFG FAM3C SMCR8 TM2D2 ARID4A TYW2 SEC22C CEP78 OSBP NFATC2IP SNRNP25 BORA PRCD SRRM1 PDPR TATDN2 IER5L TMED5 HYLS1 KBTBD8 DNAAF9 NUP93 NUP214 LIN37 AAMP E2F1 IPO11 ZNF77 VCL MLEC RUMY4 FAM32A UQCC5 AMACR EXD1 STING1 C6orf62 PPIP5K1 SDF4 ARMC9 NDUFA5 NHP2 DRC3 ZNF195 ARID3B BCAS4 ARHGEF9 SERINC3 OXNAD1 TPD52L2 ZFP64 SAPCD2 PFDN5 ZNF738 MRE11 MVD HRC EMC2 NUBP2 ACTR1A MXD1 COPZ1 WHAMM WASHC3 GORAB TMTC4 MON1B CTNNBL1 GPR180 FBXO46 ZNF622 TTC9C SS18L2 DNAJB5 FAM111A ALKBH3 FAM222B CALM1 DHRS7B STAT3 IBTK ZNF764 ZNF101 TNKS PI4K2A CYP2R1 ZNF655 GRPEL1 PHETA1 BAZ1B TRMT61B MCCC2 DHDDS RNF223 RPL7A PYCR2 MED30 GNPDA2 VMAC CYP51A1 DDX56 MPZL1 GANAB HYOU1 NUCB1 BBIP1 RAB3GAP1 MFSD1 IARS1 TOR3A ZSCAN5A PPIL1 ABCB6 OSBPL2 CKAP2L FAM111B GPR108 CTNS EIF5 TRUB2 RTEL1 GDE1 NUDT2 MTHFD1 SRGAP2C TMEM232 MGAT3 DDX51 SEC61A1 AGFG2 CWF19L1 CLIC5 ARRDC4 SOD1 ZNF669 ZNF586 CCDC30 LPCAT3 HMGB2 MIGA2 MAN1C1 HERC3 FH GOLGB1 ALKBH6 H2AC4 SOCS5 HEXIM1 SLC46A3 KIAA0825 GDAP2 APTX DCLRE1C ZSWIM4 DCAF4 PLEKHH3 ABCA7 ZNF816-ZNF321P TESK2 GFI1B ELOVL5 ZSWIM1 STARD3NL NONO WDR81 SRF LMO4 UTP23 RAVER1 ZNF20 EHHADH NF2 MXI1 SNX13 ACTMAP TIMCC CALU M6PR SPEF1 EFCAB14 ZNF774 LRPPRC PDCD11 ACYP2 HSPA8 OIP5 ZDHHC5 MRPL47 DIABLO SND1 CCNA2 FBRSL1 RPLP2 ZNF687 MTF1 DNAJC30 POP5 TTBK2 SMC3 ZSWIM8 TFAP4 STARD4 RTP2 CYTH2 DNAAF3 CEP126 CFAP36 ODF2L ZNF8 DYRK1A PRSS22 ZNF837 TMEM45B TMEM267 TUT4 PRICKLE3 SEC14L5 PAN2 GSPT1 HS3ST3B1 IFT122 NR4A1 DUSP10 MPP2 EMSY TERF1 BRPF3 ZBTB9 ERG28 MNT CCDC32 ZNF124 TRIP4 CLK3 CCDC102A MKRN1 FUCA2 ATP5PB DEPDC7 MN1 ZNF548 TMEM59 ANKRD27 RAD54L CSNK1G3 AIFM1 GALT RPN1 ZDHHC9 CFAP43 AASS CDKL2 EIF3F TYK2 ANAPC5 THRAP3 SCLY CTH SARNP PCNP RAD54B GET4 PTK7 H3C14 MAGI3 H3-3B WBP2 WASF2 PAM LNP1 MEGF8 VPS35 SERPINI1 GLUD2 SCAF8 DCAF7 PDE4DIP ZNF780A FLYWCH1 SPRYD4 ZFP91 CCNB2 CALR ARHGAP12 H1-5 TBCCD1 INTS3 YJU2B DDX19A UQCC4 RNF7 COG6 MRPS9 OGFOD1 TTC7B CAT PCLAF MBLAC1 GRPEL2 LRRC74B TMED7-TICAM2 TMEM60 PARS2 SIN3A CEP57 SNX11 MARCHF3 EIF2S2 INSIG1 TRMT6 NMNAT1 TFCP2 IMP3 RPL13A ZNF615 SGO1 CALR3 DSE FAM161A GNS DNM2 H2AC11 ZNF519 TOMM40L H1-2 TENT4A YIPF4 STX4 SLC41A1 ZNF443 ZSCAN32 KNL1 ARL4A HYKK KIAA1586 GABARAPL2 MRPS30 NEK7 HLTF PDCL PMEL PABPN1 PFN4 RFX1 GOLPH3L GLYR1 MAST3 LMNB1 RNF34 ATP5F1E VBP1 NUP42 ADGRF3 KIF2C ACTN1 TEDC1 PHF20 NUDT16L1 ZNF789 SCRN2 EMC9 FMNL3 ELF2 STOM RUBCN SLC24A1 ZCCHC4 HRH1 DERL1 EAF2 ATP6V1C1 NDUFAF6 GLA PNPO LSM5 LRRC8D OGDH SETD3 MTMR4 ZNF664 METTL17 TLE4 TYW1 SLC2A6 COQ10B RBM23 AP3D1 STIL MPV17L2 TCTN2 CHD6 PASK CHORDC1 GSK3B SLC25A27 KGD4 KANSL1 POLL AAMDC NBR1 ELOB ZNF766 CCDC66 HMGN2 ZBTB40 DNMT3A COQ8A SPOUT1 CHD9 HELB MXD3 ENOPH1 YBX1 CAPZA1 SIX1 ZDHHC13 ZNF506 CELF1 THAP5 BFSP1 RBL2 BLM ZNF775 MORN4 SLFN12 SPC24 CYB5B PIGS SSR3 ILF2 ABHD11 HINFP SPEN EPB41L1 ZCCHC10 LCLAT1 SEC11A IL2RB AKAP8L TRMT2B CWC15 IFT172 NLK SP2 FDPS FRMD5 PPP1R3B ANKDD1A CDC45 SYVN1 ZNF875 TXLNA PNPT1 DBP HIKESHI EDEM3 CLNS1A DKC1 PTCD2 MRPS15 SLC25A37 ANG SAP130 CEP295 HYI CHCHD6 JTB DEPDC1 ADPGK WDR5 KMT2D ZNF260 SSC5D UBE2C FBXO31 SEC23B SH2B1 RPL9 VMA12 NIPAL3 INPP5B STARD13 NAP1L4 ATP6V0D1 NFE2L1 SBDS DRC10 SNRPF HNRNPK BMAL1 PIMREG NEURL4 IGSF9B CGRRF1 GPR84 AGBL5 TMEM165 MRTFA MRPL28 DCBLD2 CUL3 POLRMT METTL22 SEPHS2 SERTAD2 LYSMD3 NNT MAPKAPK3 CFAP300 CYSRT1 ZNF138 NACA TFB2M RUFY1 GMPPB FMN1 CDKN3 PDXK DDX39A AKAP14 ZMYM5 ALG1 PRDM7 TRIM11 MGME1 SIX5 LGALS4 RAP2B UBP1 XRCC4 CEP131 YPEL2 DNAJC27 NUCLEOLIN LETMD1 HMGB1 SFXN2 PHB1 TCTN3 DDX27 ZC2HC1A C19orf84 ADRM1 ALDH6A1 B9D2 SMIM26 TTLL9 ARL13B COPS7B C20orf96 FBXO24 PHPT1 TNIP1 MYH9 HOXB7 PIK3R3 ALDH3A2 HMGN1 RNFT2 NXT2 ZWINT ELAC2 FABP6 SRP9 ZCWPW1 RPRD2 DHX57 PHF14 LRP8 ZBED8 LCA5 GATAD2B RCN2 DPH2 RND1 PHKG2 TCERG1 RPL14 FAF2 SF3B5 EIF3E CCDC148 GET3 FGF3 SMG1 STPG4 KANK3 SUOX EPC1 HNRNPUL1 VPS33A ARL15 ZNF446 INCENP SERTAD1 MPP7 TOM1 DIXDC1 MTM1 PPP4R3B NAIF1 TSPAN33 PTPDC1 WBP11 LRRC14 PLEKHH2 HSPB1 THG1L ZNF398 SERF2 ZNF469 CCDC61 SSR1 FERRY3 HBP1 GTF3C6 NARF PCNX3 SAP30BP CPSF2 LGMN TMEM97 FOXN2 MTERF2 DLAT VEZT CAPRIN1 CHLSN TAF6L HMGB3 SLC25A28 CAPN10 PGK1 TMEM120A PSMC4 PSMD10 SETD1A NRDC APOC1 ZNF397 SESN2 FICD ZHX2 COQ7 TPM3 SNRPD2 GMFG SKA2
